Source: Rummagene, which extracts columns of genes from supplementary tables. Genes are given as human symbols even where the study used another organism, and not in the table's order.

Genes (138): ABTB3, ACKR3, ACTG2, ADAMTS1, ADCY1, ADD2, ADGRG1, ADORA1, ANK1, APOBEC3B, ATP1A2, ATP2A3, BACH2, BCL11B, BUB1, CABLES1, CACNA1A, CACNA1D, CALB2, CARD11, CCL26, CCN2, CCNA2, CD22, CDCP1, CDIP1, CDKN3, CEP78, CFAP46, CMTM8, CNIH3, CNR1, COL17A1, COL4A5, COL8A1, COL9A2, CSMD2, CYBA, CYP39A1, DDIT4L, DEPDC1B, DIRAS3, DPYSL3, ECM2, ECSCR, EPHB2, FABP5, FCRLA, FRMD5, FRMPD3, GAL, GBP5, GNAZ, GPAT3, GRIN2A, HHIP, HHIPL2, HLA-DPA1, HLA-DPB1, HMMR, HOMER2, HSPB8, IGF2BP3, IGSF3, IL13RA2, IL34, ISLR, KCNJ12, KCNN4, KIF21B, KRT86, MATN2, MCHR1, MFSD6, MKX, MT2A, MVK, MYH1, MYH2, MYH3, MYOZ3, NDN, NFASC, NHSL2, NTRK3, OGDHL, OSR2, PARD3B, PCDHGC5, PDE5A, PDK3, PLAG1, PLCG2, PLEK2, PLPP4, PNLDC1, POU2F2, PPP1R14C, PPP4R4, PRICKLE1, PTK2B, RAC2, RBPMS2, RNF144B, RPS6KA1, RTN1, RXFP1, SCARA3, SCN9A, SDC1, SEMA6B, SERPINI1, SGCA, SHANK2, SIPA1L2, SLC25A27, SLC6A17, SMO, SOBP, SST, STARD8, SVEP1, TAFA5, TENT5C, TESMIN, TGM5, THBS1, TM6SF2, TMEM178A, TMTC1, TNFRSF11B, TNIK, TRPC6, TSPAN13, ULBP1, ZDHHC15, ZNF208, ZNF492
Column: elife-63731-fig7-figsupp3-data1.xlsx-p-adj_0_05-Gene
Caption: Raw RNA-seq data for Figure 7—figure supplement 3

Paper: PMC8354638
